Paper: PMC11247883 (part 1 of 3)
Source: Rummagene, which extracts columns of genes from supplementary tables. Genes are given as human symbols even where the study used another organism, and not in the table's order.

Column: 13059_2024_3307_MOESM1_ESM.xlsx-Table_S2-GS1_Name
Genes (705): ABCA13, ABHD2, ABI1, ABR, ACBD5, ACOXL, ACSS3, ACTR3B, ADSS2, AFF3, AGBL1, AGK, AGMO, AGO2, AGPAT4, AKAP13, ALDH1B1, ALKAL1, AMPH, AMTN, ANGPT2, ANK3, ANO5, ANXA5, AP3B1, APBB1IP, APBB2, API5, APP, ARHGAP44, ARHGEF28, ARHGEF3, ARID4B, ARL14EPL, ARPIN, ASB14, ASTN2, ATP8A1, ATP8B3, ATXN10, B3GALT1, BBS5, BCCIP, BCL2L11, BFAR, BHMT, BLK, BNC2, BTBD9, C1GALT1, CAB39L, CACNA1A, CACNA1D, CACNA1I, CACNB2, CALCOCO2, CALM2, CAPZA2, CARMIL1, CARTPT, CBLB, CC2D1B, CCDC112, CCDC8, CCDC92, CCNH, CD109, CD163L1, CD19, CD38, CD44, CDC123, CDCA7L, CDH12, CDH18, CDH2, CDH20, CDK5R2, CEBPA, CEP135, CEP20, CEP55, CFAP52, CHD6, CHD7, CHD9, CHL1, CHRDL2, CHRNB2, CIB4, CKAP5, CLDN23, CLEC3A, CLEC9A, CLIP1, CLIP4, CNGB3, CNIH3, CNOT2, CNTN1, CNTN5, CNTNAP4, COL14A1, COL21A1, COL25A1, COL6A3, COL6A5, COL8A1, COL9A1, COQ7, COX10, COX6A2, COX7B2, CPPED1, CPXM2, CRACD, CRACR2A, CRISP1, CRNN, CRTC3, CSMD1, CTNNB1, CTNND2, CUL1, CUL3, CXXC4, CYP26B1, CYP2C18, CYP2R1, DAB1, DAB2, DCC, DCLK1, DEFB1, DENND11, DGKI, DHX35, DIRAS2, DLC1, DMAC1, DNAJC3, DPP6, DRC1, DRD1, DSN1, DSP, DYNAP, DYNLRB2, EAPP, EDARADD, EEPD1, EFCAB6, EFL1, EFNA5, EGFLAM, EIF2D, EIF5A, ELAC2, ELL3, ELOVL5, EMCN, EML1, ENOX1, ENTHD1, EPB41L4B, EPCAM, EPHA5, ERAP1, ERO1A, ERO1B, ERRFI1, ESR1, ETNK1, ETS1, EVC2, EXT1, EYA4, F13A1, FABP4, FAM110C, FAM13A, FAM13C, FAM149A, FAM168A, FAM43A, FARS2, FBLN2, FBXL4, FBXL7, FBXO16, FBXW10B, FBXW8, FCGR2A, FDX1, FER1L6, FEZF2, FGB, FGD6, FH, FHIT, FHL2, FHOD3, FJX1, FLRT2, FN1, FOXI1, FOXI2, FOXK2, FOXP1, FRAS1, FRMD3, FSTL4, FTMT, FZD1, GABBR2, GABRA5, GABRG1, GADL1, GALNT14, GALNT17, GALNT9, GALNTL5, GALNTL6, GAP43, GBE1, GCSAM, GFI1, GFOD1, GFRA2, GGH, GIMAP7, GIMAP8, GJB5, GLI3, GLP1R, GNAI1, GNG11, GNG4, GPATCH2L, GPR26, GPR31, GPR87, GRB2, GRIA1, GRIN2A, GRIP1, GRIP2, GRM7, GSDMC, GSS, GSTA2, GULP1, GYPA, H1-8, H4C4, HACD1, HDGFL1, HDHD2, HEATR6, HEY1, HHLA2, HINT3, HMGN3, HOMER2, HS3ST2, HSBP1, HSPB8, HVCN1, IFNAR1, IFT54, IGF1R, IGFBP7, IL17F, IL1R1, IL33, IL5RA, IL7R, INA, INPP4B, INSM1, IRX2, IRX3, ISM2, ISX, ITGA6, ITGAL, ITPR1, JCAD, KANK1, KBTBD6, KCNA5, KCNC2, KCNH8, KCNN2, KCNQ3, KCNS1, KCNU1, KCNV1, KCTD14, KCTD3, KIAA1549, KIAA1671, KIAA2013, KIF16B, KIF26B, KIF5B, KIRREL3, KITLG, KLF12, KLHL25, KLHL29, KMO, KRABD3, KSR2, KYAT3, LAD1, LAMP5, LARGE1, LDB2, LDLRAD4, LEMD1, LGALSL, LHCGR, LHX9, LINGO2, LMCD1, LNX1, LRFN2, LRIG1, LRIG3, LRRC30, LRRC4, LRRC8C, LRRFIP1, LRRIQ3, LSG1, LSM8, LTA, LTBP1, LVRN, LYPLAL1, MAGI2, MAML1, MAP9, MAPKBP1, MARK1, MAS1, MBNL1, MBOAT1, MED21, MED30, MEF2C, MEGF11, MEI4, MEIOC, MFSD6, MGMT, MICU3, MKRN2, MMD2, MMP27, MMP7, MMUT, MNS1, MOBP, MRFAP1L1, MRPL36, MRPS21, MSRA, MTHFD1, MTHFS, MTPN, MTUS2, MUC19, MYB, MYH8, MYO16, MYO1A, MYO1D, MYO3A, MYOD1, MYOT, NAALADL2, NCAM2, NCF2, NDNF, NDUFAF5, NEIL3, NEMP2, NFATC2, NFIA, NFIB, NFYB, NHSL3, NIM1K, NKAIN2, NKD1, NLE1, NMUR2, NOAZFP, NOG, NOS1, NOTCH4, NOX3, NPR3, NPS, NR2C1, NR5A2, NRP1, NRXN1, NRXN3, NSMAF, NT5C2, NT5DC3, NTM, NTPCR, NTRK3, NUDT21, NXNL2, NXPH1, OCSTAMP, OLFM4, OPRM1, ORAI2, OSBPL10, OSTC, PACS1, PAPPA, PAPSS1, PAPSS2, PARD6B, PARG, PAX1, PAX4, PAX5, PAX6, PCCB, PCDHGA2, PCSK5, PDCD11, PDE1C, PDE3A, PDE8B, PDLIM3, PDZRN4, PEBP4, PELI2, PEX2, PHACTR2, PHF14, PHF2, PHF3, PHLDA1, PITRM1, PKHD1, PLCB4, PLEKHG6, PLOD2, PLXNA4, PMAIP1, PODXL2, POGLUT3, POLE4, POMC, POU3F1, PPFIA2, PPIL4, PPP1R17, PPP2R3B, PRDM1, PRDM6, PRKAG2, PRKCB, PRKCQ, PRKDC, PRKN, PROS1, PRUNE2, PRXL2A, PSMC1, PSPC1, PSTPIP1, PTGFR, PTGR1, PTHLH, PTK2B, PTPN3, PTPRD, PTPRE, PTPRM, PTPRT, PYGO1, QSOX2, RAB27B, RAB28, RAB5IF, RALYL, RAP1B, RAP2A, RAPGEF2, RBBP8, RBM11, RBMS1, RCOR1, RERE, REV1, RGMB, RGS6, RIMS1, RLN3, RMI1, RMP64, RNF141, RNF217, ROBO1, ROR2, RORB, RP1, RPRM, RPS15A, RRP15, RYR2, S100Z, SAE1, SAMD5, SCN5A, SCN7A, SCYL3, SEC22A, SEL1L3, SELENOK, SERPINB12, SERPINB7, SETBP1, SFXN1, SFXN5, SGCG, SGMS2, SH3BP4, SH3YL1, SI, SIAH1, SIK3, SIN3B, SIPA1L1, SIRPA, SIX3, SKIL, SLC10A6, SLC12A2, SLC15A1, SLC16A7, SLC24A2, SLC25A25, SLC28A1, SLC28A3, SLC2A12, SLC35D4, SLC35F3, SLC36A4, SLC44A1, SLC5A11, SLC6A1, SLC6A15, SLC8A1, SLC9A1, SLCO3A1, SLITRK3, SLITRK6, SMAP1, SMARCA2, SNAP25, SNRNP48, SNRPB2, SNTB1, SNX30, SOD2, SORCS2, SP3, SP4, SPAG8, SPATA3, SPIN1, SPPL3, SPTBN1, SPTLC1, SQOR, SRP19, SSUH2, ST8SIA5, STK24, STON2, STX11, STYK1, SUB1, SULT4A1, SV2C, SWAP70, SYNC, SYT14, SZRD1, TAFA2, TAFA4, TAFA5, TANC1, TANK, TBC1D32, TBC1D5, TBC1D7, TBC1D8, TBL1XR1, TBX18, TBX19, TBXAS1, TC2N, TCEA1, TDRD12, TENM4, TET3, TF, TFAP2D, TFF1, TFG, TFPI, TGFBR3, TGM2, TGOLN2, THBS2, THSD4, TIMMDC1, TMBIM6, TMEFF1, TMEM117, TMEM132B, TMEM135, TMEM161B, TMEM182, TMEM192, TMEM196, TMEM243, TMEM45B, TMEM51, TMEM60, TMPRSS15, TNFSF11, TNFSF13B, TNN, TNR, TOB1, TOX2, TOX3, TPH2, TPST2, TRAM1L1, TRARG1, TRIB2, TRIM31, TRIML1, TRNT1, TRPM8, TSEN15, TSPAN33, TSPAN9, TTC12, TTC32, UBAP1L, UCHL1, ULK4, UNC5CL, USP24, USP6NL, VDR, VEGFA, VPS28, VPS53, VWA8, WAPL, WDFY3, WDR17, WDR31, WFDC2, WNT16, WSCD1, WWOX, XPC, XPO5, YWHAH, ZAR1L, ZBBX, ZBTB38, ZBTB8A, ZC3H7A, ZC3HAV1L, ZDHHC23, ZFAND3, ZFPM2, ZFYVE9, ZHX3, ZMYM2, ZNF280D, ZNF32, ZNF385D, ZNF445, ZNF462, ZW10

Column: 13059_2024_3307_MOESM1_ESM.xlsx-Table_S2-GS2_Name
Genes (650): ABCA1, ABCC11, ABCC6, ABHD12, ABHD13, ABI1, ACBD5, ACP1, ACTN1, ACTR3B, ACTR8, ADCK1, ADGRG7, AFF3, AGPAT4, AGPAT5, AJAP1, AKAP13, ANKEF1, ANKK1, ANKRD28, ANKS6, ANLN, ANO5, ANXA11, ANXA3, AP3S1, APBB2, APC, API5, APPL1, ARHGAP24, ARL13B, ARL6IP1, ARPC5, ASNS, ATP13A1, ATP5MK, AZIN1, B3GALNT2, B3GALT2, B3GAT2, BCAS4, BCL11A, BET1, BHLHA9, BHMT2, BLOC1S3, BLOC1S4, BLOC1S6, BMP2, BMP5, BMP8A, BNIP3, BOLA3, BRCA2, BRD7, BRDT, BTBD3, BTG3, BUB1, C1QTNF3, C2CD5, C8B, CACNG3, CALCB, CANX, CAPN14, CAST, CASTOR2, CATSPERB, CATSPERE, CAV3, CAVIN4, CBLN1, CBLN4, CBX6, CCBE1, CCDC110, CCDC170, CCDC179, CCDC43, CCDC60, CCNI2, CCR6, CCT8L2, CD109, CD2, CD53, CD9, CDCA7, CDH10, CDH20, CDH4, CDH6, CDH7, CEBPG, CENPQ, CERK, CETN3, CFAP298, CFAP43, CFAP61, CHD9, CHDH, CHN2, CHODL, CHP2, CHRAC1, CIART, CLDN25, CLEC1B, CLEC3A, CLIC5, CLMN, CLRN3, CMSS1, CNOT11, CNTN6, COA6, COLGALT2, COPS8, COX18, COX7C, CPED1, CPNE5, CRCT1, CRISP3, CSMD1, CTDSPL2, CYP26A1, CYP2U1, DCC, DCT, DDI1, DDX10, DENND11, DEPTOR, DEUP1, DFFB, DGKH, DIS3L, DNAAF11, DNAJC25, DNMT3A, DOC2B, DOCK8, DPYSL2, DRD1, DSCAM, DUSP11, DYNAP, DZIP1, EFCAB6, EFNA5, ENPP2, ENTHD1, EOGT, EPB41L1, EPSTI1, ERG, ESF1, ETNPPL, EXOC1, EYA2, F13A1, F2RL1, F2RL3, FABP9, FAM120A, FAM124B, FAM135B, FAM167A, FAM184A, FAM3C, FANCL, FASTKD3, FAT1, FBXO21, FBXO42, FGD6, FGF20, FGFBP1, FH, FIP1L1, FLRT3, FOXB2, FOXI2, FPGT, FRK, FRMD5, FRRS1L, FSD1L, FSHR, FUCA2, FYN, FZD3, FZD4, GABPA, GABRA2, GABRA4, GABRG3, GAD2, GADD45G, GADL1, GALNT17, GALNTL5, GALNTL6, GFOD1, GGPS1, GIMAP4, GIMAP7, GIMAP8, GINM1, GJA3, GJB4, GK2, GLP1R, GLUL, GMPR, GNG10, GOLIM4, GORASP2, GPM6A, GPR55, GPS2, GRAMD1C, GRAMD2B, GRAP2, GRIA1, GRPEL1, GRXCR1, GTF2A1L, GTPBP6, GTPBP8, GYPB, HBS1L, HDAC11, HEMK2, HHAT, HINT2, HMGXB4, HNF1A, HNRNPK, HRH1, HRK, HS3ST3B1, HS3ST4, HSP90B1, HSPA6, HTD2, HTR1B, HTR1E, ICA1, IER3IP1, IFT57, IGFBPL1, IL17A, IL17RD, IL27RA, IL5RA, IL7, INHBA, INIP, INPP1, INTS4, IPCEF1, IPO11, IQGAP1, IRAK1BP1, IRF2BPL, ITFG1, ITPRIPL2, JARID2, JMJD7, KANK4, KBTBD13, KCNA1, KCNC1, KCND2, KIAA1549, KIF13A, KIF16B, KIF26B, KLC2, KLHDC8A, KLHL1, KLHL2, KLHL42, KMO, KSR2, LAMA1, LAMP5, LARP1, LBP, LHFPL7, LIN7A, LIPI, LONRF2, LOXHD1, LPIN3, LRIG3, LRRC30, LRRC4C, LRRK2, LSG1, LSM3, LSM5, LVRN, LYPLA1, LYRM4, LYVE1, MACC1, MAGOHB, MAP10, MAP3K4, MAT2B, MBNL2, MCCC2, MCM2, MCM4, MCTP2, MED30, MEF2C, MEOX2, MEX3C, MFGE8, MFSD6, MIMS1, MINPP1, MKRN2OS, MLLT3, MLPH, MMP8, MRPL46, MRPS14, MRPS27, MSL2, MSTN, MSX2, MTBP, MTPAP, MTR, MUC7, MYH11, MYH4, MYH7B, MYLK4, MYOF, MYOG, N4BP1, NAA20, NAALADL2, NAGK, NAIF1, NAP1L1, NARF, NARS2, NCAM1, NDRG3, NDST3, NDUFA10, NDUFS6, NEBL, NEIL3, NELL1, NEMP1, NFASC, NFIL3, NFRKB, NHSL3, NKX2-2, NKX3-2, NLGN1, NLRP1, NPBWR1, NPHP4, NPS, NPY2R, NR2C1, NR2E3, NR2F2, NRDE2, NRXN3, NSUN6, NT5C2, NTM, NTRK3, NUDT19, NUDT5, NUFIP1, NUP107, NXNL2, OGFOD1, ONECUT3, OTOR, OXR1, P2RY14, PAK1IP1, PALM2AKAP2, PARN, PARP11, PBX2, PC, PCDH18, PCDH8, PCDHGA8, PCOLCE2, PDE1C, PDE7A, PDE8A, PDIA4, PDIA5, PDZRN4, PECAM1, PER2, PERP, PEX5, PGGT1B, PGK2, PHTF2, PHYHIPL, PIK3R4, PKN2, PLCB4, PLCL2, PLEKHB1, PLEKHG1, PLRG1, PLSCR4, PNLDC1, PNMA8B, POGLUT1, POLH, POU3F2, PPFIA2, PPIC, PPP1R36, PRDM5, PRIM2, PRKAG2, PRL, PRMT8, PROM1, PROX1, PSAT1, PSMC6, PTGES, PTN, PTP4A1, QRFPR, RAB11FIP5, RABEP2, RADIL, RANBP6, RAP2B, RASSF6, RASSF8, RAVER2, RBM44, RBM47, RDH14, RFC3, RFK, RFX3, RGS18, RGS22, RHO, RIOK3, RMI1, RNF169, RNF183, RORA, RPAP2, RPL31, RPRD1A, RPS23, RSL1D1, RWDD3, SACS, SALL3, SAMD5, SASH1, SATB1, SAXO2, SCOC, SDCBP, SDHAF4, SEC24B, SEMA5A, SERPINI2, SETD4, SETDB2, SFXN1, SH3BP4, SH3BP5, SH3YL1, SHISA9, SI, SIPA1L2, SLC10A2, SLC15A1, SLC16A7, SLC17A5, SLC25A26, SLC30A1, SLC31A2, SLC5A1, SLC67A2, SLC7A1, SLCO3A1, SLCO4C1, SLIT3, SLITRK3, SMAD3, SND1, SNRPB2, SNX5, SOCS5, SOCS6, SOHLH2, SOX11, SOX17, SOX6, SPAG11B, SPAG9, SPEF2, SPIN1, SPP2, SPRY1, SPTLC2, SPTSSA, SREBF2, ST18, STAM, STAMBP, STK24, STPG4, STX8, STXBP6, SULF2, SULT4A1, SUSD6, SV2B, SWAP70, SYNE1, SYNE3, TAPT1, TBC1D22A, TBC1D5, TBC1D7, TBPL1, TCF12, TCF7L1, TCIM, TCTN1, TECRL, TENM3, TENT4A, TEX9, TFAP2B, TFAP2C, TFB1M, TFDP2, TFIP11, TFPI, TGFB3, TGFBR2, THUMPD2, TIGD2, TIMM22, TIMM23, TLCD3A, TLE1, TLR3, TM7SF3, TMEM106C, TMEM132D, TMEM132E, TMEM14A, TMEM161B, TMEM215, TMEM44, TMEM45B, TMEM65, TMTC2, TNFSF13B, TNNT2, TNPO3, TONSL, TOR1AIP2, TRAF3, TRAK1, TRHDE, TRIM16, TRIM2, TRIM32, TRIM35, TRIM36, TRIM42, TRIM44, TRIML2, TRMT11, TRNT1, TRPS1, TSHZ3, TSPAN3, TSPO2, TSPYL5, TTC17, TTC27, TTC29, TTPA, TWF1, UBE2V2, UBL3, UNC45B, UROS, USP15, USP31, UTP11, UTP15, UTP25, VAT1L, VGLL4, VPS41, VSTM5, VWC2, WBP4, WDR35, WDSUB1, WDTC1, WEE2, WFDC5, WFIKKN2, WNT7B, WWC1, WWOX, XRCC2, XYLT1, ZBTB8B, ZCCHC7, ZCCHC8, ZFAND4, ZFP64, ZMYM5, ZNF239, ZNF286A, ZNF710, ZNF804A

Column: 13059_2024_3307_MOESM1_ESM.xlsx-Table_S2-GS3_Name
Genes (685): AAR2, ABCC1, ABCC11, ABHD13, ABHD17C, ABI3BP, ACO1, ACP1, ACSS3, ACTR3B, ADAMTS16, ADAMTS7, ADAR, ADAT2, ADCK1, ADORA1, AEBP2, AFM, AGA, AGBL1, AGPAT5, AHSA1, ALDH8A1, ALKAL2, ALKBH4, AMACR, ANGPT2, ANKDD1B, ANKK1, ANKRA2, ANKRD17, ANKRD28, ANKRD50, ANKRD9, APOA1, APOBEC2, APTX, ARHGEF26, ARMC5, ASB1, ASTN2, ATAD1, ATG12, ATG5, ATG7, ATIC, ATP13A1, ATP1B3, ATP5MC1, ATP5PF, ATP6V0A4, ATP9A, ATP9B, AVL9, B3GAT2, BCHE, BCL6, BDP1, BIRC6, BOC, BOD1L1, BRD10, BSDC1, BSND, BST1, BTF3L4, BUB3, C8A, C9, CA2, CACNA1I, CADPS, CALCRL, CALM3, CALN1, CAND1, CAPS2, CAPSL, CASTOR2, CBLN4, CBR1, CBY3, CCDC134, CCDC169, CCDC174, CCDC177, CCDC190, CCDC191, CCDC59, CCT6B, CD83, CDC73, CDH19, CDH2, CDK1, CDK20, CELF4, CEP104, CEP78, CERK, CHCHD3, CHD1, CHDH, CHODL, CHRM2, CHST10, CHST15, CLDN10, CLDN11, CLDN20, CLEC12B, CLEC3A, CLGN, CLRN3, CLSTN3, CNKSR3, CNNM2, CNOT11, CNOT8, CNTN1, CNTN3, CNTNAP3, COL28A1, COL6A3, COXFA4, CPEB2, CPED1, CPNE3, CPXM2, CRACD, CRBN, CRHBP, CRIM1, CRISP2, CRNKL1, CRYBB1, CRYBB3, CSH2, CYBC1, CYP26C1, CYP4V2, CYRIB, DAPL1, DBF4B, DCTD, DDIT4L, DDX10, DEFB112, DEPDC5, DIAPH3, DIMT1, DIO2, DISC1, DMGDH, DMRT1, DMTF1, DNAJB9, DNAJC15, DNAJC25, DOCK10, DOK2, DOK5, DPF3, DRC8, DROSHA, DSCC1, DSP, DUSP11, DUSP8, DYRK2, DYRK3, EAPP, EDARADD, EDNRA, EFNB2, EHD3, EIF3J, EMILIN3, EPB41L4B, EPC1, EPCAM, ERAP2, ERN2, ERO1B, ESR1, EVC, EVL, EXOC1L, EXOG, EZH2, FAM169A, FAM209A, FAM221B, FAM241A, FAM3C, FAM43A, FAM91A1, FAT3, FAXC, FBLN5, FCGR3A, FEM1C, FEZF2, FFAR4, FGA, FGFBP1, FHAD1, FHL3, FILIP1L, FKTN, FNDC8, FOXA2, FOXB1, FOXK1, FSCN3, FSHR, FUT8, FZD10, GAB2, GABRB1, GABRB3, GADL1, GALNT11, GALNT12, GALNT9, GALR1, GCNT1, GDPD4, GIMAP4, GIMAP7, GIMAP8, GJA1, GJD4, GLMN, GLO1, GLRA1, GLYATL3, GNAT3, GNG10, GNGT1, GOSR1, GPALPP1, GPR26, GPSM1, GRAP2, GRHL2, GSTO1, GTF2A1, GTF2B, HAPLN3, HAS2, HDAC7, HELLS, HESX1, HHIP, HIBCH, HIPK2, HJURP, HK2, HMGCLL1, HMMR, HNRNPK, HRH2, HS3ST1, HSPA2, ID2, IDH2, IDO2, IFT43, IGSF3, IL17RB, IL17RD, IL1R2, IL36R, INSYN2A, INTS13, IQGAP2, IRF6, IRX1, ITPRID1, JAK1, KBTBD7, KCNA3, KCNAB2, KCNH1, KCNJ15, KCNMB4, KCTD12, KDM4C, KDM8, KIAA0040, KIAA1191, KIF16B, KLHL25, KLHL41, LAMA1, LAMP5, LIFR, LIG4, LIMCH1, LNPK, LONP2, LRFN4, LRMDA, LRRC8B, LRRN2, LSG1, LTN1, LYST, MAB21L3, MAGI1, MAN1A1, MANSC4, MAP3K20, MAP3K8, MARCKS, MASTL, MATCAP2, MATN1, MATN3, MBD2, MBNL2, MC4R, MCM3, MCM4, MCM9, MCPH1, MCUB, MDGA1, MED17, MELK, METTL18, METTL25, MEX3B, MFAP3, MFSD6, MGME1, MILR1, MKI67, MKKS, MLYCD, MND1, MPHOSPH8, MRPL13, MRPL15, MRPL18, MRPS11, MSH2, MSMO1, MTCL2, MTDH, MTERF1, MTLN, MTNR1A, MTNR1B, MTRR, MUC19, MYF5, MYH1, MYH15, MYLIP, MYO1D, MYOCD, NARS2, NCAM1, NCKAP5L, NCOA7, NDNF, NDUFA12, NDUFB6, NEK2, NFATC2IP, NFRKB, NME1, NPR3, NPTXR, NR5A2, NRP1, NSUN7, NT5DC1, NT5DC3, NUDT21, NUP210, NXN, OGFRL1, OLA1, OLFM4, OPCML, OPN3, OPN4, OR1G1, OR4D2, ORC1, OSBPL8, OTOF, OTOG, OTOR, OTOS, OXGR1, OXTR, P2RY13, PACRG, PAK5, PAMR1, PANX3, PAPOLB, PAPPA, PARK7, PAWR, PAX4, PCGF6, PCNX1, PCP4, PDE3B, PDGFD, PDHX, PDSS1, PDYN, PGGT1B, PHF11, PHIP, PHKB, PIAS2, PID1, PIK3R1, PKIA, PLA2G4B, PLCXD1, PLOD1, PLSCR1, PLXDC2, PLXND1, PMP2, PNMA2, PNPLA5, POGLUT3, POLD3, POLR1C, POLR2B, POLR3G, PPP1R3G, PPP2R3A, PPTC7, PRDM10, PRKCB, PRKN, PRPF3, PRR15, PRRX2, PRSS23, PRSS55, PSMD14, PTCD2, PTGES2, PTPN13, PTPN3, PTPRE, PURG, PUS7L, PXDN, PXYLP1, PYGB, RAB11FIP5, RAB17, RAB23, RAB3GAP2, RAB44, RAB6B, RAD23B, RAF1, RALGPS2, RALYL, RAMAC, RAPGEF5, RASGEF1B, RASL12, RB1CC1, RBBP4, RBL2, RCC1L, RCN1, REEP5, RETSAT, RFC5, RFX1, RGL1, RGMA, RGS7, RMC1, RNF150, RNF19A, RNFT2, RNMT, ROR2, RPL34, RPRD1A, RSBN1L, RSL1D1, RUNX2, S1PR3, SACK1D, SALL4, SAMD5, SASH1, SAYSD1, SCFD2, SCN9A, SEL1L2, SEMA4D, SEMA5B, SENP8, SEPHS2, SERF2, SERPINB11, SERPINB5, SERPINI2, SETX, SF3B5, SFT2D2, SGK1, SGMS2, SH2D4A, SIRT5, SKAP2, SKOR1, SKOR2, SLA2, SLC14A2, SLC17A5, SLC17A6, SLC22A8, SLC24A2, SLC25A26, SLC25A36, SLC2A13, SLC30A4, SLC30A8, SLC39A4, SLC45A1, SLC6A11, SLC6A16, SLC6A5, SLC7A1, SLC7A10, SLC7A11, SLC9A2, SLCO6A1, SMCO4, SNRNP48, SNX16, SNX20, SNX29, SP4, SPATA31F3, SPATA4, SPTLC1, SPTLC3, SRFBP1, SRRM4, SSBP1, SSUH2, ST7, ST8SIA1, ST8SIA2, STAMBP, STMN2, STT3B, STX19, STYX, SUB1, SUCNR1, SUMF1, SV2B, SVIP, SYBU, SYK, SYNC, TAC3, TAFA5, TANK, TAPT1, TBC1D22A, TBCE, TBX3, TCF21, TEAD4, TEDDM1, TENT4A, TENT5B, TEX261, TFAM, TFF2, TGFB2, TGFBR2, TGIF2, TLE3, TMA16, TMC7, TMEM123, TMEM132B, TMEM168, TMEM178A, TMEM260, TMEM270, TMEM38B, TMEM39A, TMEM60, TMEM71, TMEM94, TMEM98, TMF1, TMPRSS5, TMPRSS7, TMTC2, TMTC3, TNC, TNF, TNFAIP3, TNNI1, TNNI3K, TNRC6A, TOGARAM2, TOM1, TOPAZ1, TOR1AIP1, TPRA1, TRDN, TRIM16, TRIM36, TRIM40, TSHZ1, TSPAN14, TSPAN19, TTC13, TTC17, TTC7B, TVP23B, TXNL1, TYW2, UBE2E2, UBE2V2, UGGT2, ULK4, UNC5D, USP43, USP7, VLDLR, VPS33A, VRK2, WDR26, WDR27, WDR49, WDR7, WDR76, WEE1, WEE2, WNT10A, WRNIP1, WTAP, XKR4, XRCC2, XYLT1, YBX2, YBX3, YTHDF3, ZBBX, ZBED3, ZC3H12D, ZC3H4, ZCCHC24, ZDHHC2, ZFP42, ZMYM5, ZNF217, ZNF280D, ZNF438, ZNF467, ZNF507, ZNF536, ZNF608, ZNF664, ZNF774, ZNF775, ZPBP, ZSCAN25

Column: 13059_2024_3307_MOESM1_ESM.xlsx-Table_S2-GE1_Name
Genes (656): ABCA13, ABI3BP, ABR, ACBD5, ACOXL, ACSS3, ACTR3B, ADAR, ADCY2, ADSS2, AFF3, AGO2, AGPAT4, AJAP1, AKAP13, ALDH1B1, ALK, ALKAL1, ANKS6, ANO5, ANXA5, AP3S1, APBB1IP, APBB2, API5, APP, ARHGAP20, ARHGEF28, ARNT2, ARPC5, ATG7, ATP8B3, ATXN10, AUH, AUTS2, B3GALT1, B3GAT2, BET1, BFAR, BHMT, BLK, BTF3L4, BUB1, CACNA1D, CADPS, CALCOCO2, CALM2, CAND1, CANX, CAPN14, CAPS2, CAPZA2, CARTPT, CAST, CBLN1, CCDC112, CCDC134, CCDC170, CCDC191, CCDC92, CD109, CD163L1, CD19, CD38, CD9, CDC123, CDH12, CDH13, CDH20, CDH7, CEBPA, CEP20, CEP55, CFAP61, CHCHD3, CHD7, CHL1, CHP2, CHRDL2, CIB4, CLDN23, CLEC1B, CLEC3A, CLRN3, CNGB3, CNNM2, CNTN1, CNTN4, CNTNAP2, CNTNAP4, COL19A1, COL21A1, COL28A1, COL6A3, COL6A5, COL8A1, COQ7, COX10, COX7B2, CPED1, CPXM2, CRACD, CRISP1, CRNN, CUL3, CXXC4, CYP26B1, CYP2R1, DAB1, DAB2, DCC, DCLK1, DDX10, DEFB1, DEPDC5, DEPTOR, DGKI, DHX32, DHX35, DIAPH3, DIRAS2, DISC1, DLC1, DMAC1, DMTF1, DNAAF11, DNAH12, DNAH8, DNAJC25, DNAJC3, DNMT3A, DOCK2, DOCK8, DOK5, DPYSL2, DRC8, DRD1, DYNAP, DYNLRB2, EAPP, EEPD1, EFNA5, ELL3, EMCN, EML1, ENOX1, ENTHD1, EPB41L1, EPB41L4B, EPC1, EPCAM, EPHA3, EPSTI1, ERO1A, ESR1, ETNK1, EVA1C, EXOC1, EXT1, EYA4, FABP4, FAM120A, FAM3C, FAM43A, FAT1, FAXC, FBLN2, FBXL7, FBXO16, FCGR2A, FDX1, FEM1C, FGB, FGD6, FGF20, FH, FHIT, FHOD3, FIP1L1, FJX1, FKBP15, FLRT2, FRAS1, FRK, FSHR, FTMT, FUCA2, FUT8, FZD1, FZD4, GABRA5, GABRG1, GALNT17, GALNTL5, GAP43, GBE1, GCNT1, GFI1, GFOD1, GGPS1, GIMAP4, GIMAP7, GIMAP8, GINM1, GLCCI1, GLI3, GMPR, GNAI1, GNG4, GOLM2, GOSR1, GPR26, GPR31, GPR87, GPS2, GRIA1, GRIN2A, GRM7, GRM8, GRPEL1, GRXCR1, GSS, GSTA2, GTPBP8, GYPA, H1-8, HACD1, HDGFL1, HEATR6, HELLS, HEMK2, HEY1, HHLA2, HIBCH, HINT2, HINT3, HK2, HMGN3, HRK, HS3ST2, HS3ST4, HSPB8, HVCN1, IER3IP1, IFNAR1, IFT43, IFT54, IGF1R, IL17F, IL17RD, IL1R1, INA, INPP1, IPCEF1, IQGAP1, IRX3, ISX, ITGAD, JCAD, KANK4, KAZN, KBTBD6, KCNA1, KCNN2, KCNU1, KCNV1, KCTD14, KIAA1549, KIAA2013, KIF16B, KLF12, KLHL25, KRABD3, LAD1, LARGE1, LBP, LDB2, LDLRAD4, LEMD1, LHFPL7, LHX9, LIPI, LMCD1, LONRF2, LRIG1, LRIG3, LRMDA, LRRC30, LRRC4, LRRC74A, LRRC8C, LRRFIP1, LRRIQ3, LRRK2, LSG1, LSM5, LSM8, LVRN, LYPLA1, LYPLAL1, LYRM4, LYST, LYVE1, MACC1, MACROD2, MAP9, MARK1, MBOAT1, MCM2, MCM4, MCPH1, MCTP2, MED21, MED30, MEF2C, MEI4, MEIOC, MEOX2, MFGE8, MFHAS1, MGA, MICU3, MINPP1, MKRN2, MLLT3, MMD2, MMP27, MMP7, MMUT, MNS1, MOBP, MRFAP1L1, MRPL36, MRPL46, MRPS21, MSRA, MTCL2, MTHFS, MTPN, MTR, MTUS2, MYB, MYH4, MYO16, MYO3A, MYOCD, MYOF, NARF, NCAM1, NCAM2, NDNF, NEIL3, NELL1, NEMP1, NEMP2, NFATC2, NFIB, NFYB, NIM1K, NKAIN2, NKAIN3, NKD1, NLE1, NLGN1, NMUR2, NOAZFP, NOG, NOS1, NOTCH4, NOX3, NPS, NRP1, NRXN1, NRXN3, NSMAF, NSUN6, NT5DC3, NTPCR, NTRK3, NUDT19, NXNL2, NXPH1, OGFOD1, OLFM4, OPCML, OPRM1, ORC1, OSBPL10, OSTC, OTOG, OTUD7A, OXTR, PACS1, PAPPA, PAPSS1, PARD6B, PARP11, PAX1, PAX4, PAX5, PAX6, PCCB, PCSK5, PDE1C, PDHX, PDIA4, PDIA5, PDLIM3, PELI2, PEX2, PHF3, PHLDA1, PHTF2, PHYHIPL, PITRM1, PKHD1, PLCB1, PLCB4, PLEKHB1, PLOD2, PLSCR4, PLXDC2, PMAIP1, PNLDC1, PNMA8B, POGLUT1, POGLUT3, POLR1C, POU3F1, PPP2R3B, PRDM1, PRDM5, PRDM6, PRIM2, PRKCB, PRKN, PRKRIP1, PRMT8, PROM1, PRTG, PRXL2A, PSMC1, PSPC1, PTGES, PTGR1, PTHLH, PTPN3, RAB11FIP5, RAB28, RAB44, RALYL, RANBP6, RAP1B, RAP2A, RAPGEF2, RAPGEF5, RASSF6, RCOR1, REEP5, RFX3, RGMB, RGS22, RGS6, RIN2, RIOK3, RLN3, RMI1, ROBO1, ROR2, RORB, RP1, RPRD1A, RPRM, RSBN1L, S100Z, SAMD5, SATB1, SAXO2, SCN5A, SCN7A, SCOC, SEC24B, SEL1L, SEL1L2, SELENOI, SELENOK, SEMA5A, SERPINB11, SERPINB12, SERPINB5, SERPINI2, SETBP1, SETDB2, SFXN1, SGCG, SGMS2, SH3YL1, SI, SIAH1, SIK3, SIN3B, SIRPA, SKIL, SLA2, SLC10A6, SLC12A2, SLC13A3, SLC15A1, SLC25A25, SLC25A26, SLC28A1, SLC28A3, SLC2A12, SLC35F3, SLC36A4, SLC44A1, SLC5A11, SLC67A2, SLC6A1, SLC6A15, SLC8A1, SLC9A1, SLC9C1, SLCO3A1, SLCO6A1, SLITRK3, SLITRK6, SMARCA2, SNAP25, SNRNP48, SNRPB2, SNTB1, SNX29, SOD2, SOX6, SPATA3, SPEF2, SPIN1, SPTLC1, SPTLC2, SPTSSA, SQOR, ST8SIA5, STK4, STX11, SUB1, SULT4A1, SUPT3H, SV2C, SWAP70, SYNC, SYNE3, SZRD1, TAFA2, TAFA4, TAFA5, TANC1, TANK, TAPT1, TBC1D22A, TBC1D5, TBC1D8, TBL1XR1, TBX18, TBX19, TC2N, TCF7L1, TENM2, TENM4, TET3, TF, TFAP2D, TFDP2, TGM2, THSD4, THSD7A, TIGD2, TLE1, TLR3, TMBIM6, TMEFF1, TMEM106C, TMEM117, TMEM132B, TMEM161B, TMEM168, TMEM178B, TMEM192, TMEM45B, TMPRSS15, TMPRSS3, TNFSF11, TNFSF13B, TNN, TOB1, TOR1AIP1, TOX3, TPH2, TPST2, TRAM1L1, TRDN, TRIB2, TRIM16, TRIM32, TRIML1, TRNT1, TRPM8, TRPS1, TSEN15, TSPAN3, TTC27, TTF1, UBAP1L, UBE2V2, UBL3, UCHL1, UGGT2, ULK4, UNC5CL, UTP25, VAT1L, VEGFA, VPS28, VPS41, VWA8, WDR17, WDR27, WDR31, WDR35, WEE2, WFDC2, WNT10A, WSCD1, WWOX, XRCC2, XYLT1, YBX3, YWHAH, ZAR1L, ZBBX, ZBTB8B, ZC3HAV1L, ZCCHC8, ZFAND4, ZFPM2, ZHX3, ZMYM2, ZNF280D, ZNF32, ZNF385D, ZNF445, ZNF462, ZNF536, ZNF710, ZNF804A, ZW10

Column: 13059_2024_3307_MOESM1_ESM.xlsx-Table_S2-GE2_Name
Genes (684): ABCA1, ABHD12, ABHD13, ACP1, ACSS2, ACSS3, ACTN2, ACTR3B, ACTR8, ADAMTSL3, ADCK1, ADRA1A, AEBP2, AGA, AGK, AGPAT4, AKAP13, ALPK3, AMPH, AMTN, ANGPT2, ANKEF1, ANKRD9, ANO5, ANXA11, ANXA3, ANXA5, API5, ARHGAP17, ARHGAP44, ARID4B, ARL14EPL, ASB1, ASB14, ASTN2, ATG12, ATG5, ATP8A1, AUTS2, AVL9, AZIN1, BBS5, BCCIP, BCHE, BCL2L11, BHMT2, BIRC6, BLOC1S6, BMP2, BMP5, BMP8A, BNIP3, BOLA3, BRDT, BST1, BTBD3, BUB3, C1GALT1, C1QTNF3, C2CD5, C8B, CACNA1I, CACNB2, CALN1, CAND1, CASTOR2, CAVIN4, CBLN1, CBLN4, CBX6, CCDC112, CCDC177, CCDC179, CCDC43, CCDC59, CCDC8, CCR6, CD109, CD2, CD53, CDC73, CDCA7, CDH10, CDH2, CDH6, CDK5R2, CDYL2, CEBPG, CENPQ, CEP128, CEP135, CETN3, CFAP52, CHD9, CHDH, CHN2, CHODL, CHRAC1, CHRNB2, CHST10, CHST15, CIART, CLDN25, CLEC3A, CLEC9A, CLGN, CLIP1, CLIP4, CLSTN2, CNIH3, CNOT2, CNTN1, COL9A1, COLGALT2, COPS8, COX18, COX6A2, CPNE3, CPPED1, CPXM2, CRACR2A, CRBN, CRCT1, CREB3L2, CRISP3, CRTC3, CRYBB1, CTNNB1, CUL1, CYBC1, CYP2U1, DCAF5, DCC, DCT, DEPDC5, DEUP1, DFFB, DIAPH3, DIS3L, DNAH10, DNAJC25, DNAJC3, DOCK1, DOCK10, DOCK9, DOK2, DPF3, DPP6, DRC1, DRC8, DRD1, DSCAM, DSN1, DSP, DUSP11, EAPP, EEPD1, EFNA5, EGFLAM, EHD3, EIF2D, EIF5A, ELP4, EOGT, EPB41L4B, ERAP1, ERG, ERO1B, ERRFI1, ESR1, ETNPPL, ETS1, EVC2, EVI5, EXOC6B, F2RL1, F2RL3, FABP9, FAM110C, FAM135B, FAM13A, FAM13C, FAM149A, FAM167A, FBLN5, FBN2, FBXL17, FBXL4, FDX1, FEM1C, FER1L6, FEZF2, FFAR4, FGA, FGF20, FHL2, FILIP1L, FLRT3, FN1, FNDC8, FOXA2, FOXI1, FOXI2, FOXP1, FPGT, FRMD3, FRMD5, FRY, FSCN3, FSD1L, FYN, FZD10, FZD4, GABBR2, GABRA2, GABRA4, GABRB3, GAD2, GADD45G, GADL1, GALNT11, GALNT17, GALNTL6, GAP43, GCNT4, GCSAM, GGH, GIMAP4, GIMAP7, GIMAP8, GJA1, GJA3, GJB5, GK2, GLO1, GLRA1, GLUL, GNAT3, GNG10, GNG11, GNG4, GOLIM4, GORASP2, GPATCH2L, GPC6, GPR137C, GRB2, GRIP2, GSDMC, GYPB, H4C4, HAPLN3, HBS1L, HDAC11, HESX1, HHAT, HMGCS1, HMGXB4, HNF1A, HOMER2, HS3ST3B1, HS3ST4, HSBP1, HSP90B1, HSPA6, HTD2, HTR1B, HTR1E, ICA1, IDH2, IGFBPL1, IL1R1, IL27RA, IL33, IL5RA, IL7R, INHBA, INIP, INPP4B, INSM1, IPCEF1, IPO11, IRAK1BP1, IRF6, IRX2, ISM2, ITGA6, JAK1, KANK1, KATNA1, KBTBD13, KCNA5, KCNH1, KCNS1, KCTD3, KDM4C, KIAA0040, KIAA2013, KIF16B, KIF26B, KIF5B, KITLG, KLHDC8A, KLHL1, KLHL2, KLHL25, KLHL42, KMO, LARP1, LHCGR, LINGO2, LNX1, LONP2, LRFN2, LRFN4, LRIG1, LRRC30, LRRN2, LSAMP, LSG1, LSM3, LYST, MAB21L3, MACROD2, MAGI2, MAML1, MAN1A1, MAP3K4, MAPKBP1, MAS1, MASTL, MAT2B, MATCAP2, MATN3, MBNL2, MC4R, MCCC2, MCM3, MCPH1, MCUB, MDGA1, MED30, MEF2C, MELK, METTL25, MEX3C, MFSD6, MGME1, MGMT, MICU3, MIMS1, MKKS, MLPH, MMP20, MMP8, MRPL46, MRPS11, MSL2, MSRA, MSX2, MTBP, MTNR1B, MTPAP, MUC19, MYH1, MYH15, MYLK4, MYO16, MYO1A, MYOD1, MYOG, NAGK, NALF1, NAP1L1, NCF2, NCKAP5L, NCOA7, NDE1, NDST3, NDUFA10, NDUFAF5, NEIL3, NEMP2, NFRKB, NHSL3, NKX3-2, NLRP1, NPBWR1, NPHP4, NPR3, NPY2R, NR2C1, NR2E3, NR5A2, NRDE2, NRP1, NRXN3, NSUN7, NT5C2, NTRK3, NUDT21, NUFIP1, NXNL2, OCSTAMP, OGFRL1, OLA1, ONECUT3, OPRM1, ORAI2, OTOR, OXGR1, P2RY13, PAK5, PALM2AKAP2, PAPSS2, PARD3, PBX2, PCDH18, PCDH8, PCDHGA2, PCGF6, PCNX1, PCNX2, PCOLCE2, PDE3B, PDGFD, PDIA3, PDYN, PECAM1, PERP, PEX3, PEX5, PFKP, PGPEP1L, PHF10, PHF11, PHF14, PHF2, PIAS2, PKN2, PLCB4, PLCG1, PLCL2, PLCXD1, PLK1, PLOD2, PLSCR4, PLXNA4, PLXND1, PNPLA5, POLD3, POLR2B, POMC, PPFIA2, PPP1R17, PPP1R36, PPP1R3G, PRIM2, PRL, PROS1, PROX1, PRRX2, PRUNE2, PSAT1, PSTPIP1, PTCD2, PTGES2, PTGFR, PTGR1, PTP4A1, PTPN13, PTPN3, PTPRD, PTPRE, PTPRG, PUM3, PURG, PYGO1, QRFPR, RAB27B, RAB5IF, RAB6A, RABEP2, RADIL, RAF1, RALYL, RAP2B, RAPGEF4, RASA1, RASSF8, RB1CC1, RBBP4, RBM11, RBM44, RBMS3, RDH14, RERE, RFC3, RFK, RGS18, RMI1, RMP64, RNF141, RNF149, RNFT2, ROBO2, RPL31, RPS15A, RPS23, RRP15, RSL1D1, RUNX2, RWDD3, SACS, SAE1, SALL3, SAMD5, SATB1, SBF2, SCYL3, SDCBP, SDK1, SEC22A, SEPHS2, SERPINB12, SERPINB7, SERPINI2, SETD4, SFMBT2, SGSM1, SH3BP4, SIX3, SKAP2, SKOR2, SLC10A2, SLC16A7, SLC24A2, SLC25A26, SLC30A1, SLC31A2, SLC6A11, SLC6A5, SLC7A1, SLC7A9, SLC9A2, SLITRK3, SMAD6, SMAP1, SND1, SNX20, SOCS5, SOCS6, SOHLH2, SORBS2, SOX11, SOX17, SP4, SPAG11B, SPAG8, SPAG9, SPATA21, SPATA4, SPIN1, SPP2, SPRY1, SPTLC1, SRP19, SRRM4, SSBP1, SSUH2, STAB2, STAG1, STMN2, STPG4, STT3B, STXBP6, STYK1, SUCNR1, SV2B, SV2C, SYNC, SYNE1, SYT1, TADA2B, TAF5, TBC1D5, TBC1D7, TBPL1, TCEA1, TCIM, TCTN1, TEAD4, TECRL, TENM3, TENT4A, TENT5B, TEX9, TFAP2B, TFAP2C, TFG, TFPI, TGFBR2, TGOLN2, TIMM22, TIMM23, TIMMDC1, TLCD3A, TM7SF3, TMC7, TMEM132E, TMEM14A, TMEM196, TMEM215, TMEM243, TMEM60, TMEM71, TMEM98, TMPRSS15, TMTC2, TNNI1, TNR, TONSL, TPGS2, TPRA1, TRAK1, TRARG1, TRDN, TRIM2, TRIM31, TRIM35, TRIM36, TRIM44, TRIML2, TRPM6, TSHZ1, TSHZ3, TSPAN33, TSPO2, TSPYL5, TTC12, TTC13, TTC17, TWF1, TYW2, UBE2E2, UBE2V2, UGGT2, USP24, USP31, USP6NL, UTP11, UTP15, VAT1L, VDR, VRK2, VSTM5, VWC2, WBP4, WDFY3, WDR49, WDR7, WDSUB1, WFIKKN2, WNT16, WNT7B, WSB2, XPO5, XRCC2, YWHAH, ZBTB38, ZBTB8A, ZC3HAV1, ZDHHC23, ZFHX4, ZFP42, ZFP64, ZFYVE9, ZMYM5, ZNF239, ZNF286A, ZNF774, ZNF775, ZNF814, ZSCAN25
